Source: Rummagene, which extracts columns of genes from supplementary tables. Genes are given as human symbols even where the study used another organism, and not in the table's order.

Genes (5): IVL, KRT10, KRT14, LORICRIN, TFRC
Column: 1471-5945-12-8.nxml--MARKER

Paper: PMC3441704
